Source: Rummagene, which extracts columns of genes from supplementary tables. Genes are given as human symbols even where the study used another organism, and not in the table's order.

Genes (122): SLC4A8, GOLGA3, DOCK3, ZNF827, PLAGL2, ZNF207, SMAD2, AFF3, SRSF3, SOX12, STK4, CADM1, TWF1, DCBLD2, TBL1X, ZZZ3, GRIN2A, RASSF3, ARHGAP44, TRHDE, PDE4A, FOXO1, SACK1G, CAPRIN1, CNKSR2, MAML3, SURF2, MARK1, SCNM1, TMOD1, ASB4, BCORL1, ZNRF2, SLC12A5, NCKAP5, PSMB5, INPP5K, TENM1, CELSR3, ABHD17A, TRPM3, CD47, KLHDC10, NR2C2, RNF125, DNAJB1, ARMC8, SEMA3A, DNAJC21, RAPGEFL1, CDH11, UBE2N, TMEM115, SHB, B3GAT2, PIK3R1, ABHD17B, B3GNT9, RBM12, IPO7, GXYLT1, TET3, GRIN3A, FASTK, CTDSPL2, CCDC85C, ARHGAP5, TXLNG, MAML2, GAB2, C1orf21, BTAF1, EPB41L1, CDH7, FBN1, HECW2, TENM2, ARID4B, COL6A6, ST6GALNAC6, CXCR5, FGF9, AAK1, RAP1A, ZNF740, SMARCD2, COPS7B, SORCS1, FNIP2, SRPK2, PLXNA4, IGF1, KCNJ15, IL23R, SPATS2L, BZW1, SP5, UNC5C, ZNF507, CYTIP, KCNQ3, IRX5, GAPVD1, CSPG5, DAAM1, NFYA, NUDT1, PRRC2C, FLRT2, PTEN, GABRB3, TANC1, CDK4, HAT1, KDM5B, POU2F1, NFAT5, GUCY1A2, ATXN7L3, TMEM178B, PIM1, GPR153
Column: brs-48-e54.nxml--Gene
Caption: The expression datasets were analyzed by the R software, version **4**  Predicted Target Genes of miR-4478 by TargetScan, miRDB and miRWalkAAK1ABHD17AABHD17BAFF3ARHGAP44ARHGAP5ARID4BARMC8ASB4ATXN7L3B3GAT2B3GNT9BCORL1BTAF1BZW1C1orf21CADM1CAPRIN1CCDC85CCD47CDH11CDH7CDK4CELSR3CNKSR2COL6A6COPS7BCSPG5CTDSPL2CXCR5CYTIPDAAM1DCBLD2DNAJB1DNAJC21DOCK3EPB41L1FAM83GFASTKFBN1FGF9FLRT2FNIP2FOXO1GAB2GABRB3GAPVD1GOLGA3GPR153GRIN2AGRIN3AGUCY1A2GXYLT1HAT1HECW2IGF1IL23RINPP5KIPO7IRX5KCNJ15KCNQ3KDM5BKLHDC10MAML2MAML3MARK1MTH1NCKAP5NFAT5NFYANR2C2PDE4APIK3R1PIM1PLAGL2PLXNA4POU2F1PRRC2CPSMB5PTENRAP1ARAPGEFL1RASSF3RBM12RNF125SCNM1SEMA3ASHBSLC12A5SLC4A8SMAD2SMARCD2SORCS1SOX12SP5SPATS2LSRPK2SRSF3ST6GALNAC6STK4SURF2TANC1TBL1XTENM1TENM2TET3TMEM115TMEM178BTMOD1TRHDETRPM3TWF1TXLNGUBE2NUNC5CZNF207ZNF507ZNF740ZNF827ZNRF2ZZZ3

Paper: PMC9897280
